Paper: PMC13728430 (part 2 of 2)
Gene lists read by software from the paper's tables and supplementary files (Rummagene). Names were converted to human gene symbols, whatever the organism studied; row order is not kept.

Column: NIHMS2212244-supplement-9.xlsx-Supplemental_Table_5-Table_S5_The_CKM_flow_screen_results
Genes (1147): AARSD1, ABCC6, ABCD3, ABL1, ACAD8, ACLY, ACSL3, ACTC1, ACTG1, ACTR3C, ACTR5, ACVR2A, ACYP1, ADAM19, ADAMTS1, ADAMTS14, ADAMTS15, ADCY9, ADO, AEBP2, AFAP1, AFAP1L2, AGAP1, AGPAT5, AKIRIN1, AKT1, ALK, AMBRA1, AMD1, ANK2, ANKH, ANKRD13A, ANKRD17, ANKRD18A, ANKRD52, ANKS1A, ANTXR2, AOAH, AOPEP, AP1B1, AP5M1, APEX1, APLF, APMAP, APPL1, ARF1, ARHGAP12, ARHGAP15, ARHGAP26, ARHGAP29, ARHGEF10, ARHGEF3, ARHGEF33, ARID1A, ARID4B, ARK2N, ARL14EP, ARL4C, ARL8B, ARMC1, ARRDC5, ASB7, ASCC3, ASNS, ASS1, ATAD2B, ATE1, ATF3, ATF6, ATF7IP, ATIC, ATOH8, ATOSB, ATP1A3, ATP1B1, ATP1B3, ATP5IF1, ATP5MC2, ATP5MJ, ATP5PB, ATP5PD, ATP6V0A1, ATP6V0E1, ATP9B, ATPSCKMT, ATRN, ATXN1, ATXN2L, ATXN7L3, AUTS2, B4GALNT3, B4GALT1, BAG1, BAIAP2, BARHL2, BAZ1B, BCAR3, BCAT1, BCCIP, BCHE, BCL11A, BCL2, BCOR, BFAR, BLM, BMERB1, BMP5, BNIP2, BRD1, BTAF1, BTD, C11orf58, C1GALT1, C1QL3, C1orf52, C2orf69, C3orf38, C3orf70, C5orf15, CA11, CAAP1, CAB39, CABIN1, CABLES1, CAD, CADM2, CALCRL, CAND1, CAND2, CAPRIN1, CARM1, CARS2, CASP9, CASQ2, CAV2, CBR1, CCDC6, CCL27, CCNB2, CCNC, CCND2, CCNT1, CCZ1B, CD300LF, CD81, CD82, CD9, CDC42EP3, CDCA2, CDCA3, CDCA7, CDH4, CDK10, CDK14, CDK2AP1, CDK6, CDK8, CDON, CDS2, CDYL, CEBPG, CELF2, CENPM, CENPO, CENPQ, CENPS, CEP112, CEP128, CEP55, CEP85L, CFAP410, CFAP57, CGRRF1, CHCHD3, CHD2, CHD6, CHD7, CHD8, CHP1, CHST11, CHST14, CHST8, CIT, CITED2, CLASP1, CLCN5, CLDN11, CLEC4C, CLHC1, CLINT1, CLPB, CLPX, CLTCL1, CNPY3, CNTLN, COA6, COIL, COL18A1, COL4A1, COL4A2, COMMD10, COQ6, COX16, COX19, COX7A2L, CPA5, CPLX1, CR1L, CREBBP, CRPPA, CSRNP2, CSRP1, CSTF2T, CTC1, CTDSP2, CTU1, CTXN1, CUTA, CUX1, CWF19L1, CXCL3, CYRIA, DAAM1, DAPK1, DARS1, DARS2, DAZAP1, DAZAP2, DBT, DCAF12, DCAF13, DCAF15, DCAF5, DCLK1, DCP2, DCPS, DCTD, DDI2, DDX39B, DEAF1, DEK, DEXI, DHRSX, DHX32, DHX35, DIP2B, DIS3L, DLG5, DLL1, DNA2, DNAAF5, DNAJB1, DNAJB6, DNAJC10, DND1, DNM3, DOCK1, DPF1, DPH5, DPY19L3, DRD5, DROSHA, DSCC1, DTD1, DUSP1, DUSP12, DUSP6, DUSP8, DYNLT1, DYRK2, EAF1, ECHS1, ECI2, ECSIT, EED, EEF2K, EFHD2, EFNA5, EID1, EIF2AK4, EIF4E2, EIF4H, ELAPOR2, ELAVL2, ELMO1, ELOF1, ELP4, EMC2, EML2, ENAH, ENC1, EPHB2, ERCC4, ERGIC1, ERI1, ESYT2, ETAA1, ETNK1, ETV5, EXT2, EXTL3, EYA1, EYA2, EZH2, EZR, F11R, FAAP100, FAAP24, FAF1, FAM110B, FAM151B, FAM174A, FAM199X, FAM217B, FAM229B, FAM81A, FAM89A, FANCA, FANCD2, FANCE, FANCF, FANCG, FANCI, FANCL, FANCM, FANK1, FAR2, FASN, FASTKD2, FBXL4, FBXO21, FBXO44, FBXO7, FBXW11, FBXW7, FCGR2A, FCHO2, FDFT1, FDX2, FGF7, FGF8, FGFR2, FGFR4, FH, FHIP2A, FLII, FMR1NB, FOXF1, FOXK1, FOXN2, FOXO1, FOXP1, FPGS, FRG1, FSAF1, FSCN1, FSD1, FTO, FUBP1, FURIN, FXYD6, FYN, FYTTD1, FZD8, FZR1, G6PD, GABPB1, GADD45A, GALE, GALNT17, GALNT2, GAS1, GATAD2A, GATB, GATC, GDAP1, GDI2, GFPT1, GGA2, GIGYF2, GIT2, GLCE, GLI1, GLIPR1, GLO1, GLRX3, GLUL, GMPR, GNA13, GNAS, GNAZ, GNB5, GNG11, GNG12, GNPAT, GNPDA1, GOLGA7, GOPC, GPC3, GPHRB, GPI, GPR107, GPR146, GPX4, GRB10, GRN, GSE1, GSTA3, GTF2I, GTPBP10, GTPBP8, GXYLT2, HACL1, HAPSTR1, HDAC2, HDAC5, HDGFL2, HDHD5, HECTD2, HELB, HELLS, HERC2, HEXIM1, HIKESHI, HMGN1, HMGXB4, HMOX2, HNRNPA0, HNRNPA1, HNRNPA3, HNRNPAB, HP1BP3, HPCA, HPCAL1, HS1BP3, HS6ST2, HSBP1, HSPA4, HSPA8, HSPG2, HSPH1, HTRA2, HTT, HUNK, IBA57, IDH3A, IDI1, IER5, IFNL2, IFT81, IGF1R, IGF2, IGFBPL1, IL1RAP, IL4R, ILK, IMMT, INHBE, INKA2, INPP4B, INPP5A, INPP5J, INTS10, INTS12, INVS, IRS1, IRX1, ISCA1, ITGA1, ITGAE, ITGB1, ITGB8, ITPK1, ITPKB, ITPR1, JAKMIP2, JARID2, JPH4, JPT2, KANK2, KANK4, KAT7, KATNBL1, KBTBD8, KCNE2, KCNMB4, KCNN3, KCNS3, KCTD2, KCTD5, KDM1A, KHDRBS3, KIAA1217, KIAA1614, KIAA2013, KIF22, KIF5B, KLF16, KLF5, KLF9, KLHL29, KMT2A, KMT2B, KNTC1, KRCC1, KREMEN1, KRT27, KRTAP5-11, KRTAP5-5, LAGE3, LAMB3, LARP1B, LARP4, LDLR, LDLRAD3, LEO1, LIAS, LIG1, LIMCH1, LIMD1, LMNB1, LMO4, LNPK, LOXL2, LRIG1, LRIG3, LRPAP1, LRRC10B, LRRFIP1, LTAP1, LYPLAL1, M6PR, MACROH2A1, MAD1L1, MAF, MAGI1, MAN1A2, MAN1C1, MAN2A1, MAP2K5, MAP3K2, MAP4K4, MAPK14, MAPK6, MAPK8, MAPKAP1, MARCKS, MATR3, MBD3, MBD6, MCAT, MCFD2, MCM10, MCTP1, MCTS1, MDH2, MEAF6, MECR, MED13L, MEDAG, MEGF10, MEIS1, MEIS2, MEST, MET, METTL13, MEX3B, MIF, MLH1, MN1, MOCS2, MON2, MPHOSPH9, MRM2, MRPL11, MRPL22, MRPL23, MRPL37, MRPL47, MRPS18C, MRPS30, MRPS33, MRRF, MRS2, MSH3, MSI2, MSL2, MSLN, MSRB2, MSX2, MTA3, MTF1, MTFMT, MTHFD1, MTREX, MTRF1L, MTX1, MUS81, MYCN, MYH14, MYH9, MYL12A, MYL12B, MYLIP, MYO18A, MYO18B, MYO9A, MYO9B, MYOD1, MYOG, MZT2B, N4BP2L2, NAA30, NAIP, NARS2, NAV1, NAV2, NCDN, NCOA1, NCOR2, NCR3, NCS1, NDE1, NDUFA12, NDUFA9, NDUFB1, NDUFB9, NDUFS1, NDUFS4, NEK2, NFE2L2, NFIA, NFIB, NFYA, NGDN, NGRN, NHEJ1, NIPBL, NISCH, NKAIN1, NLGN1, NOAZFP, NOG, NONO, NOS1, NOSIP, NR2F2, NR3C1, NRN1, NRP2, NSDHL, NSMCE4A, NUFIP2, NUP188, NUP50, NUSAP1, NXT1, OAT, OAZ1, OBSL1, ODC1, OGA, OLFML2B, OLIG2, OR2M2, ORC2, OS9, OSBPL2, OXSM, P2RY11, PABIR2, PACS1, PAFAH1B3, PAGR1, PALD1, PAPOLA, PARD3, PARK7, PARM1, PARP1, PAX3, PAXIP1, PBX1, PCBD1, PCCB, PCM1, PCSK6, PDE4DIP, PDGFC, PDHA1, PDHB, PDZRN3, PEBP1, PEG3, PEMT, PFAS, PFN2, PGBD5, PGF, PGM1, PGM3, PGP, PGRMC2, PHF23, PHF6, PHLDB2, PID1, PIGC, PIGM, PINX1, PIPOX, PISD, PITPNB, PITRM1, PITX2, PKN2, PKP1, PLAAT1, PLAC1, PLCE1, PLCG1, PLEKHJ1, PLPPR3, PLXNA1, PLXNA2, PML, PMP22, PMVK, PNRC2, PODXL, PODXL2, POFUT2, POLE3, POLG, POLR1D, POLR1F, POLR2J, POMP, PON2, POR, PPCDC, PPCS, PPIB, PPIF, PPM1D, PPM1H, PPP1R14B, PPP1R35, PPP1R3B, PRCP, PRDM12, PREX1, PRKAR2B, PRKG1, PRKX, PRLH, PRMT3, PROCA1, PROX1, PRPS1, PRR12, PRUNE2, PSD3, PSIP1, PTAR1, PTCD2, PTDSS1, PTGFRN, PTH2, PTOV1, PTP4A1, PTP4A2, PTPN12, PTPRD, PTTG1IP, QKI, QRICH1, R3HDM2, RAB1B, RAB42, RAB5C, RAD1, RAD23B, RAD51B, RALA, RAP1B, RAP2C, RAPGEF1, RAPH1, RASSF4, RBFOX1, RBM20, RBM33, RBM38, RBMS1, RBPJ, RBSN, RCAN3, RCHY1, RCN1, REN, RERE, RGMA, RGMB, RGPD4, RGS17, RGS3, RHOT2, RICTOR, RIN2, RMI2, RMP24, RNASEH1, RNASEH2A, RNASEH2B, RNASEH2C, RNASEK, RNF11, RNF114, RNF145, RNF149, RNF216, RNF25, RPIA, RPP25L, RPRD1B, RPS6KC1, RRAGA, RRAGC, RRM2B, RRP1B, RRP36, RUNX1, RXRG, SACK1D, SACS, SAFB, SAMD4A, SAR1A, SARS1, SATB2, SCAF1, SCAF4, SCARB1, SCD, SCFD2, SCO1, SCO2, SDC2, SDC3, SDHB, SDK2, SEL1L3, SELENON, SELENOW, SEMA6A, SENP2, SERP1, SERTAD2, SETBP1, SETD3, SETD7, SETMAR, SETX, SFT2D2, SFXN1, SGF29, SH3BGR, SH3BP5L, SHB, SHC1, SHISA2, SIK1, SIVA1, SKA2, SLC16A1, SLC16A10, SLC16A2, SLC22A31, SLC24A3, SLC25A1, SLC25A22, SLC25A37, SLC2A1, SLC2A10, SLC30A8, SLC30A9, SLC35A1, SLC38A1, SLC38A10, SLC38A2, SLC38A6, SLC38A9, SLC46A3, SLC4A7, SLC7A1, SLC7A11, SLIRP, SLX4, SMARCA2, SMARCA4, SMARCA5, SMARCAL1, SMARCC1, SMG7, SMPDL3A, SMS, SNAP23, SNN, SNTB1, SNX19, SNX29, SNX9, SOCS3, SORCS1, SOX4, SOX8, SP3, SP9, SPATA13, SPATS2L, SPICE1, SPIN2B, SPRY1, SPRY4, SPSB4, SREK1, SREK1IP1, SRGAP2C, SRRD, SRSF4, SRSF5, SSB, SSH2, SSR2, ST3GAL4, ST6GAL2, ST6GALNAC3, STAG1, STAG2, STAMBP, STARD13, STAT3, STC1, STC2, STIM2, STK24, STK40, STMP1, STOML1, STX11, STX4, STX8, STXBP3, SUDS3, SULF2, SUPT7L, SV2A, SYNCRIP, TADA1, TAF5L, TAGLN3, TANK, TAS2R30, TBC1D1, TBC1D2B, TBL1XR1, TBX15, TCF12, TCF20, TCF3, TCF7L1, TCF7L2, TEKT4, TENM3, TENT5A, TEX261, TFAP2B, TFPI, TGFBRAP1, TGOLN2, THAP12, THEMIS2, THRAP3, THSD4, THUMPD1, TIMM17A, TIMM50, TIPRL, TLE1, TLE3, TLE5, TLK2, TM2D1, TM2D2, TM2D3, TM9SF4, TMBIM4, TMCC3, TMED10, TMEM123, TMEM131L, TMEM165, TMEM177, TMEM183A, TMEM44, TNFRSF21, TNKS, TNNI3K, TNPO1, TNS3, TOM1, TOR1AIP2, TOX3, TP53I3, TP63, TPP2, TPST1, TRABD2B, TRAM2, TRAP1, TRIM32, TRIM44, TRIM45, TRIM48, TRIO, TRIT1, TRMT61A, TRPM5, TRUB2, TSC1, TSC2, TSC22D2, TSHZ3, TSLIG3B, TSPAN9, TTC12, TTC28, TTLL7, TUBA4A, TUT7, TVP23C, TXN2, TXNRD1, TXNRD3, TYMS, UBAP2L, UBE2C, UBE2E2, UBE2G1, UBE2G2, UBE2J1, UBE2Q1, UBE2T, UBE3D, UBFD1, UBL7, UBR3, UCHL1, UCHL5, UGCG, UGP2, UMPS, UQCR10, USP1, USP15, VAMP8, VANGL2, VAPA, VAX2, VDAC3, VGLL3, VIM, VIPR2, VLDLR, VMA21, VPS13B, VPS36, VPS45, VPS4A, VPS4B, VPS52, VPS54, VPS8, VRK1, VSTM4, VTI1A, WAPL, WARS1, WARS2, WASHC2A, WDFY3, WDR11, WDR27, WDR36, WDR45B, WDR73, WIPI2, WNT5B, WRAP53, WSB2, XPO4, XPO6, XPO7, XRN1, YAE1, YIPF5, YWHAZ, ZBTB18, ZBTB2, ZBTB7A, ZC3H11A, ZC3H13, ZC3H4, ZDHHC11B, ZDHHC21, ZEB2, ZFAND3, ZFAT, ZFP36L1, ZFYVE16, ZMIZ1, ZMYND10, ZNF143, ZNF18, ZNF217, ZNF264, ZNF273, ZNF488, ZNF511, ZNF568, ZNF57, ZNF622, ZNF625, ZNF644, ZNF664, ZNF69, ZNF695, ZNF701, ZNF71, ZNF75D, ZNF77, ZNF804A, ZNF91, ZNG1A, ZZEF1, ZZZ3

Column: NIHMS2212244-supplement-10.xlsx-Supplemental_Table_6-Unnamed_21
Genes (86): ABCA7, ADGRA3, ADNP, ANHX, ANLN, ATP2B1, BMP8A, CBX5, CEP112, COX4I2, CPA1, CSDE1, DCAKD, DNLZ, DUX4, ECI1, ENC1, ESYT3, FRG2B, FUS, H1-2, H1-4, H1-5, H2AC17, H2BC21, H3C2, H4C11, H4C5, H4C8, HAPSTR1, HAUS4, HDAC2, HES1, HS3ST4, HSPG2, IVNS1ABP, KCNMB4, KLC3, KLF6, LMCD1, LMF1, MACF1, MAN2C1, MAP4K4, MELTF, MYOD1, NEU3, NOTCH1, NPEPPS, NSD2, PAK2, PARD6G, PGBD2, PLCXD1, PLEKHG4B, PLPP1, PLPPR3, POMT1, PPP1R9B, PRMT2, PUM1, QKI, RBM39, RBPJ, RCN1, SIDT2, SKA3, SLC25A51, SLC2A4RG, SLC4A4, SON, SPATS2L, TAF9B, TMEM150B, TNFRSF6B, TRA2B, TTC19, TUBB8, TUBB8B, UBE2E3, UCKL1, WSCD1, XRN1, YJEFN3, ZNF43, ZNF595

Column: NIHMS2212244-supplement-10.xlsx-Supplemental_Table_6-Unnamed_22
Genes (88): ABCA7, ADGRA3, ADNP, ANHX, ANLN, ATP2B1, BMP8A, CBX5, CEP112, COX4I2, CPA1, CSDE1, DCAKD, DNLZ, DUX4, ECI1, ENC1, ESYT3, FAM174C, FRG2B, FUS, H1-2, H1-4, H1-5, H2AC17, H2BC21, H3C2, H4C11, H4C5, H4C8, HAPSTR1, HAUS4, HDAC2, HES1, HS3ST4, HSPG2, IVNS1ABP, KCNMB4, KLC3, KLF6, LMCD1, LMF1, LOC105375112, MACF1, MAN2C1, MAP4K4, MELTF, MYOD1, NEU3, NOTCH1, NPEPPS, NSD2, PAK2, PARD6G, PGBD2, PLCXD1, PLEKHG4B, PLPP1, PLPPR3, POMT1, PPP1R9B, PRMT2, PUM1, QKI, RBM39, RBPJ, RCN1, SIDT2, SKA3, SLC25A51, SLC2A4RG, SLC4A4, SON, SPATS2L, TAF9B, TMEM150B, TNFRSF6B, TRA2B, TTC19, TUBB8, TUBB8B, UBE2E3, UCKL1, WSCD1, XRN1, YJEFN3, ZNF43, ZNF595

Column: NIHMS2212244-supplement-11.xlsx-Supplemental_Table_7-Unnamed_2
Genes (146): ABRAXAS1, ABRAXAS2, ACD, APP, ATM, ATMIN, ATP6V0C, ATR, ATRIP, ATRX, BABAM1, BABAM2, BAP1, BARD1, BCCIP, BLM, BRAP, BRAT1, BRCA1, BRCA2, BRCC3, BRIP1, CENPS, CENPX, CHAF1B, CHEK1, CHEK2, CLK2, CNOT12, CTC1, DAXX, DBR1, DPAGT1, DUT, EME1, EME2, EMSY, ERCC1, ERCC2, ERCC3, ERCC4, ERCC5, ERCC6, ERCC6L, ERCC6L2, ERCC8, FAAP100, FAAP20, FAAP24, FAN1, FANCA, FANCB, FANCC, FANCD2, FANCD2OS, FANCE, FANCF, FANCG, FANCI, FANCL, FANCM, FBXW11, FOXO1, GPN3, H2AX, HELQ, HES1, MAD2L2, MLH1, MPLKIP, MRE11, MUS81, NAA10, PALB2, PARP1, PARPBP, PAX3, PCLAF, PCNA, PHB2, PINX1, PLK1, PML, PMS1, PMS2, POLD3, POLD4, POLQ, POLR3H, POT1, PPM1D, PSMC6, RAD18, RAD51, RAD51AP1, RAD51AP2, RAD51B, RAD51C, RAD51D, RAD52, RADX, REV1, REV3L, RMI1, RMI2, RPA1, RPA2, RPA3, RPA4, RPAIN, RPL12, RTEL1, SDE2, SLX1A, SLX1B, SLX4, SLX4IP, TELO2, TEP1, TERB1, TERB2, TERF1, TERF2, TERF2IP, TERT, TNKS, TNKS2, TOP3A, TOP3B, TP53, TPP1, TRAIP, TRIP13, TRIR, TYMS, UBC, UBE2T, USF1, USF2, USF3, USP1, WRN, WRNIP1, XAB2, XPA, XPC
